Paper: PMC7795544
Gene lists read by software from the paper's tables and supplementary files (Rummagene). Names were converted to human gene symbols, whatever the organism studied; row order is not kept.

Column: ijms-22-00120.nxml--Biomarkers
Caption: formation of ectopic calcifications in breast, prostate, ovary and thyroid tissues are summarized in **Table 1**  Main reported biomarkers of calcification process in breast, thyroid, lung and ovarian tissuesBMP-2HOXA9OPNPTX3RANKLRUNX2VDR
Genes (6): SPP1 HOXA9 TNFSF11 RUNX2 VDR PTX3
